Paper: PMC11864208
Source: Rummagene, which extracts columns of genes from supplementary tables. Genes are given as human symbols even where the study used another organism, and not in the table's order.

Column: vgae089_supplementary_data.pdf-0-S3
Genes (7): RPS16, RPS5, RPS23, RPS26, RPS18, RPS25, RPS24

Column: vgae089_supplementary_data.pdf-5-Unnamed_0
Genes (17): RPS15, RPS20, RPS17, RPS24, RPS13, RPS27, RPS16, RPS25, HTR1E, RPS23, RPS26, FAU, RPS19, RPS28, RPS21, RPS18, RPS29
